Paper: PMC2989327
Source: Rummagene, which extracts columns of genes from supplementary tables. Genes are given as human symbols even where the study used another organism, and not in the table's order.

Column: 1476-4598-9-288-S1.DOC-0-Gene_Symbol
Caption: R2d and R2N**1**  Additional file 1Table S1: The effects of HER2 on gene expression in R2N1d cells as indicated by R2N1d/R2d ratio  Click here for file
Genes (34): TNFRSF6B HSPA9 LAMA3 EGR1 LAMC2 CTNNA1 TIMP1 APEX1 PRSS3 SERPINA3 UPP1 SAT1 S100A11 MMP9 LCN2 MT2A S100A9 HSPA1B HSPD1 BTG1 LOX TNFRSF12A LAMA4 COL6A3 DCBLD1 SRPX TNFRSF11B VIM METAP2 PLAU HBEGF SLC20A1 DAP3 HSPA4

Column: 1476-4598-9-288-S1.DOC-1-Gene_Symbol
Caption: R2d and R2N**1**  Additional file 1Table S1: The effects of HER2 on gene expression in R2N1d cells as indicated by R2N1d/R2d ratio  Click here for file
Genes (35): HMGA1 NFKB1 CD44 ARID4A PTGDR ANXA1 TGFBI CTNNAL1 HNRNPK RHOA KLK8 PTTG1 HIF1A HSPA5 NFE2L2 HEXB IL1A ACTR2 BAG3 NDRG1 DCBLD2 CXCL8 NCK1 CREB1 DKK1 HMOX1 ENO1 C1QBP IDH1 PTPRF MYC HSP90B1 OCIAD1 ITGA5 ALCAM

Column: 1476-4598-9-288-S1.DOC-2-Gene_Symbol
Caption: R2d and R2N**1**  Additional file 1Table S1: The effects of HER2 on gene expression in R2N1d cells as indicated by R2N1d/R2d ratio  Click here for file
Genes (35): ASAP1 PNN CDK4 MTOR ADIPOR1 CCNA2 STC1 MAP3K7 TNFRSF10A VEGFC RRM1 EZR ABCF1 BIRC3 PSMD1 LEPR CASK FXYD5 TNFRSF10B SMYD3 SMAD3 NUP62 KIF2C NT5E ANXA2 ADM SHC1 BIRC2 EREG ITGA2 SPOCK1 RTRAF ODC1 HMMR HSPE1

Column: 1476-4598-9-288-S1.DOC-3-Gene_Symbol
Caption: R2d and R2N**1**  Additional file 1Table S1: The effects of HER2 on gene expression in R2N1d cells as indicated by R2N1d/R2d ratio  Click here for file
Genes (35): TGFBR2 ITGAV CTSL LLGL1 SDCBP CEACAM1 KIT NCOA4 SPAG9 KLK6 NAMPT IGF2BP3 KLF6 CFH SERPINB5 AATF NRP1 TMBIM4 TRIM32 FOS ADGRG1 SLC3A2 IL6 SRGAP1 MCM2 ITGB1BP1 SLC2A3 HMGB1 F2RL1 NELL1 THBS2 KLK1 TSPAN5 ANXA7 KLK7

Column: 1476-4598-9-288-S1.DOC-4-Gene_Symbol
Caption: R2d and R2N**1**  Additional file 1Table S1: The effects of HER2 on gene expression in R2N1d cells as indicated by R2N1d/R2d ratio  Click here for file
Genes (35): TMBIM6 HSP90AA1 CCL5 LAMC1 HMGCR ATP5F1B NAA15 VEZF1 SLC2A1 ADIPOR2 CCL13 CXADR NRDC ACO1 CCN5 ELF3 TNS3 PTPRK PCDHB16 EPCAM PCNA F11R TUSC3 MGST1 TJP1 SIRT1 FKBP4 DDR2 FOSB LGALS3 SFN CSNK1A1 CIB1 HDAC1 RND3

Column: 1476-4598-9-288-S1.DOC-5-Gene_Symbol
Caption: R2d and R2N**1**  Additional file 1Table S1: The effects of HER2 on gene expression in R2N1d cells as indicated by R2N1d/R2d ratio  Click here for file
Genes (34): GDI2 SCARB2 TNFRSF21 HES5 LAMP1 COL6A1 GHITM CDH1 TNFRSF1A MGMT RALGDS CLDN7 PTGES ID1 VMP1 TNFSF13B MTSS1 RAN CXCL16 EPAS1 CDH15 SSR4 CCNB1 GJB2 MTA3 CDH3 TYMS TXN PMEPA1 IL1B PPT1 FYN LPXN CX3CL1

Column: 1476-4598-9-288-S1.DOC-6-Gene_Symbol
Caption: R2d and R2N**1**  Additional file 1Table S1: The effects of HER2 on gene expression in R2N1d cells as indicated by R2N1d/R2d ratio  Click here for file
Genes (19): PARP1 G3BP1 SEMA4D RAD21 SOX18 CTHRC1 TNFSF14 UCHL1 HDAC6 PROC MTDH IKBKG NSMAF TNC NCOA6 PRDX6 SERPINE1 LPP ANXA5

Column: 1476-4598-9-288.nxml--Symbol
Caption: R2d and R2N**1**  Comparison of fold increase of RNA transcript between R2N1d and R2d cells by qPCR analysisSERPINA3ERBB2PAPPAARTHBS2SPRR1BPTGS2IGFBP2NGFRCCNA1C3TFF1STC2BAG1ID2HMGB1ITGA6ESR1NGFMT3NFYB
Genes (21): CCNA1 NGFR C3 SERPINA3 BAG1 NGF TFF1 PAPPA NFYB SPRR1B ITGA6 AR HMGB1 PTGS2 STC2 IGFBP2 MT3 ID2 THBS2 ERBB2 ESR1
